Source: Rummagene, which extracts columns of genes from supplementary tables. Genes are given as human symbols even where the study used another organism, and not in the table's order.

Genes (20): CCL5, CD8A, CD8B, CIITA, CXCL10, GZMA, GZMB, GZMK, HLA-A, HLA-DRA, HLA-E, IDO1, IFNG, IL2RG, IRF9, LAG3, NKG7, PRF1, STAT1, TAGAP
Column: fonc-11-714550.nxml--Signature
Caption: OS in all stages (HR=0.6; 95% CI=0.35–1.04; log rank p=0.068) ( Figure 5A and **Table 5**)  Clinical outcome of individual immune genes from the four immune gene signatures in terms of overall survival (OS) of CSCC patientsGene symbolExpanded immune genesCD2CD3DCXCR6CD3EGZMKGZMBIL2RGTAGAPLAG3NKG7CIITACCL5IDO1CXCL10HLA-DRASTAT1HLA-EIFN gamma genesIFNGIRF9CTL levelGZMAPRF1CD8ACD8BHLA genesHLA-A

Paper: PMC8527851
